Paper: PMC12490518
Gene lists read by software from the paper's tables and supplementary files (Rummagene). Names were converted to human gene symbols, whatever the organism studied; row order is not kept.

Column: v1.xml-Table_1-Ectoderm_Neural_Crest_Neural_Tube_Epidermis
Genes (8): FGF8 TACR3 KISS1R WDR11 NSMF TAC3 CHD7 GNRHR
